Source: Rummagene, which extracts columns of genes from supplementary tables. Genes are given as human symbols even where the study used another organism, and not in the table's order.

Genes (10): GFPT2 PPAT ADA2 CTPS2 NADSYN1 GMPS ASNS GFPT1 PFAS CTPS1
Column: aaw7373.nxml--CAD
Caption: method using β-actin as an internal control. Sequences of qRT-PCR primers are shown in **Table 1**  Primers for qRT-PCRCTPS1CTPS2GFPT1GFPT2GMPSNADSYN1PFASPPATASNSASNSDORF21PANORF57ORF59K8ORF75

Paper: PMC6785261
